Paper: PMC2943592
Gene lists read by software from the paper's tables and supplementary files (Rummagene). Names were converted to human gene symbols, whatever the organism studied; row order is not kept.

Column: supp_gkq363_Supplementary_Tables.xls-Table_S3-Table_S3_Genes_that_contain_a_b-catenin_enriched_region_within_2_5_kb_of_the_transcription
Caption: Supplementary Data
Genes (949): A1CF, ABCA8, ABCC1, ABCC3, ABCC9, ABLIM1, ABLIM2, ABTB3, ACOXL, ACSF2, ACSL5, ACTB, ACY3, ADAM12, ADAM19, ADAM9, ADAMTS12, ADAT2, ADCY8, ADGRD1, ADK, ADNP, ADTRP, AFAP1L2, AFF4, AGAP1, AGBL1, AGPAT4, AHCYL2, AIMP2, AK8, AKAP1, AKAP6, AKIRIN1, AKT3, ALKBH8, ALPK2, AMOTL2, AMZ2, ANGPT1, ANGPT2, ANK2, ANKRA2, ANKRD11, ANKRD17, ANKRD24, ANKRD28, ANKRD30BL, ANKS1A, ANO1, ANO4, ANTKMT, ANXA11, ANXA13, ANXA2, AP1S3, AP2B1, AP3B1, APBA1, APBA3, APLF, ARAP2, ARFGEF1, ARGLU1, ARHGAP15, ARHGAP26, ARHGEF10L, ARHGEF26, ARHGEF3, ARL8B, ARMH3, ARSG, ASAP2, ASB1, ASCC1, ASIC4, ASPH, ATF1, ATOH8, ATP10B, ATP6V0A1, ATP6V1G2, ATP8B3, ATP9A, ATXN1, ATXN10, ATXN2L, ATXN7L1, AXIN2, AZIN1, B4GALT5, B9D1, BAIAP2, BARD1, BAZ1A, BBC3, BCAN, BCAS3, BCL2, BFSP2, BHLHE40, BLK, BLTP3B, BMAL1, BMERB1, BMPR1B, BRCA1, BRIP1, BRPF1, BTBD17, BTBD9, BTRC, C10orf90, C12orf56, C1QC, C1orf115, C2orf80, C4orf46, C5, CACNA1A, CACNB1, CACNG4, CACUL1, CADPS2, CALB1, CAMK2D, CAMSAP1, CAMTA1, CANT1, CAP2, CAPN2, CAPZB, CARMIL1, CATSPERB, CATSPERT, CBFA2T3, CCBE1, CCDC43, CCDC50, CCDC78, CCDC90B, CCN4, CCNP, CCP110, CD151, CDC27, CDC73, CDK13, CDK6, CDKAL1, CEBPE, CELSR1, CENPN, CENPT, CEP112, CEP128, CEP135, CEP85L, CERKL, CERS6, CFAP221, CFTR, CHCHD4, CHI3L1, CHRDL2, CKS1B, CLEC16A, CLMB, CLNK, CLTC, CLVS1, CLYBL, CMTM7, CNBD1, CNEP1R1, CNST, COA5, COA6, COL4A3, COL6A5, COLGALT2, COPA, CORO1C, COX10, COX15, CPD, CPE, CPED1, CPQ, CREB5, CREBBP, CRISPLD2, CRTC3, CRYL1, CSF2RB, CSK, CSMD2, CSNK1D, CSRNP1, CTBP1, CTBP2, CTHRC1, CTNND1, CTSB, CUBN, CUEDC1, CUL9, CUX1, CWF19L1, CXXC5, CYB5R5, CYP39A1, CYP4F12, DAAM2, DAPK2, DCAKD, DDR2, DDX10, DDX27, DEAF1, DEK, DGCR2, DHDDS, DHRS3, DICER1, DIP2B, DIXDC1, DKK2, DLG2, DLGAP1, DLX2, DNAH10, DNAH12, DNAI3, DNAJB1, DNAJB6, DNAJC6, DNMBP, DNPH1, DOCK9, DPP10, DPP9, DRC10, DSG4, DSP, DTL, DUSP14, DUSP16, DUSP5, DXO, DYM, DYNLT2, DYSF, E4F1, EBF2, ECE1, EDAR, EEPD1, EGFR, EGLN3, EHBP1, EHF, EIF2AK1, EIF4E, ELMO1, EML4, ENAH, ENC1, ENPEP, ENTPD7, ENTREP2, EPAS1, EPB41L4B, EPHB2, EPN1, EPS15, EPS8L2, ERBB4, ERCC5, ERLIN1, ERMARD, ERMP1, ERP44, ESYT2, ETFDH, ETV1, ETV6, EVA1C, EVL, EZH2, FAM107B, FAM13A, FAM151B, FAM180A, FAM193A, FAM234A, FARS2, FAT3, FBXL17, FBXL18, FBXO32, FBXO7, FECH, FERMT2, FGGY, FHAD1, FKBP5, FLNB, FLOT1, FMNL1, FN1, FNBP1, FOXJ2, FOXK1, FOXN3, FRAS1, FRK, FRMD5, FRMD6, FRMPD2, FRS2, FSTL4, FXR2, FYB1, FYN, GALNT13, GALNT18, GALNT7, GALNTL6, GARNL3, GARRE1, GAS7, GATAD2B, GATB, GATD1, GBF1, GDE1, GLG1, GMDS, GNAI1, GNAQ, GNAZ, GNE, GNG7, GOLGA4, GPATCH3, GPHN, GPLD1, GPR55, GPT2, GRHL3, GRIA4, GRIN2B, GRM1, GRM7, GSG1L, GSR, GSTO2, GTF2IRD1, GULP1, H1-7, HABP4, HBB, HBG2, HCN2, HDAC4, HDHD5, HECA, HECW1, HECW2, HELLS, HERPUD1, HES1, HEXD, HFM1, HGD, HGF, HHIPL2, HK3, HMG20A, HMGN2, HNRNPR, HOXA3, HPSE2, HS6ST3, HSH2D, HYDIN, IDH1, IDH3G, IER3, IGF2BP1, IGF2BP3, IGFN1, IGSF8, IK, IL12A, IL17RD, IL21R, IL2RB, ILDR2, ILRUN, INPP4B, INTS9, IPCEF1, IRAG1, IRAK2, IRS1, ISX, ITFG1, ITGA2, ITGB5, ITPR1, ITPR2, ITPRID1, JARID2, JAZF1, JMJD1C, KANK1, KANSL1, KAT2B, KATNAL2, KCNB2, KCNIP4, KDM3A, KIAA0825, KIAA0930, KIAA1191, KIAA1958, KIF11, KIF1B, KIF2A, KIRREL1, KLF9, KLHDC4, KLHL22, KLHL32, KLHL6, KMT2C, KRT39, KRTAP4-9, KRTAP5-10, LAMA2, LAMA4, LARP4, LASP1, LCLAT1, LDLR, LDLRAD3, LDLRAD4, LEPR, LETM1, LGR4, LGR5, LGTN, LIMA1, LIN9, LIPH, LIX1, LLGL1, LONRF2, LRMDA, LRP1, LRRC40, LRRFIP1, LSAMP, LSR, LYPD6B, LYRM1, LYRM4, MACF1, MACO1, MAGI1, MALL, MALT1, MAMDC2, MAN1A1, MAP2K4, MAP2K6, MAPT, MARCKS, MARK3, MAST4, MATN2, MBNL2, MBP, MC1R, MCC, MCCC2, MCL1, MCMBP, MCMDC2, MCPH1, MED12L, MED13, MED13L, MED19, MET, METRNL, MFHAS1, MFN2, MGAM, MGAT3, MID1, MINK1, MKNK2, MLLT6, MMP20, MOGS, MOSPD1, MPDU1, MPP7, MROH1, MROH9, MRPL54, MRPS28, MRPS31, MRPS5, MSANTD2, MSI2, MSR1, MSRA, MSRB3, MT1B, MTHFD1L, MTHFD2L, MTX2, MYBPH, MYC, MYCBP2, MYCT1, MYEOV, MYO18B, MYO1B, MYO1C, MYO1D, MYO1E, MYOC, NAA30, NAALADL2, NABP1, NAV2, NAV3, NDST3, NDUFA13, NDUFA2, NDUFA9, NDUFAF6, NDUFB9, NECAB1, NEDD9, NEIL1, NEURL1, NF1, NFE2L2, NFIB, NFKBIL1, NHLRC2, NHLRC3, NIPAL1, NIPAL2, NIPBL, NOLC1, NPRL2, NPSR1, NR2F2, NR4A1, NR6A1, NRCAM, NRG2, NSD3, NSG2, NSMCE2, NSMF, NT5C2, NTSR1, NUAK2, NUTF2, NXN, OCLN, ODAD1, OGA, OGFOD3, OGG1, OLA1, OR2AG1, OR51S1, OSBPL3, OXR1, P4HB, PACS2, PADI3, PALD1, PALLD, PALS1, PAM, PAPSS1, PAQR5, PARD3, PARD3B, PARN, PARP2, PATJ, PAX2, PBX1, PCBD2, PCBP2, PCCA, PCDH7, PCDH9, PCSK5, PCYT2, PDE11A, PDE3A, PDE3B, PDE4B, PDE4DIP, PDGFC, PDS5A, PDZRN3, PGAP1, PGCKA1, PGLS, PGM1, PHACTR1, PHF13, PHF2, PHLDB2, PIERCE1, PIK3CD, PINX1, PITPNC1, PITPNM2, PKD1L1, PKHD1, PKN1, PLA2G4A, PLCH1, PLCXD2, PLD4, PLEKHM3, PLXNA4, PMF1, PNPLA3, PNPLA7, PNRC2, POLR2L, PPARD, PPARG, PPFIA4, PPIL1, PPM1H, PPP1R9B, PPP3CA, PPP6C, PPP6R3, PPRC1, PRAG1, PRKAA2, PRKACB, PRKCA, PRKCB, PRKCE, PRKD2, PRKDC, PRKN, PRMT7, PROM1, PROSER1, PSD3, PSMA1, PSMA8, PSMC3IP, PTCH1, PTGR2, PTK6, PTP4A2, PTPN14, PTPRE, PTPRN2, R3HDM1, RAB11FIP1, RAB20, RAB30, RAB31, RAB3C, RABEP2, RAD51B, RAI1, RANBP1, RANBP17, RAP1GAP2, RAP2A, RAPGEF4, RAPGEF5, RASSF3, RBFOX2, RBSN, RCC1L, RDH10, RDX, REPS1, RESF1, RETREG3, RFC1, RGS7, RHBDD1, RHOBTB1, RIPPLY3, RNF13, RNF130, RNF19A, RNF43, RNF8, RO60, ROR2, RPL37A, RPL7, RPP25, RPS6KC1, RRAS2, RRM2B, RSF1, RSPH14, RTEL1, RTKN, RUNX1, RUNX2, RXRA, SAE1, SAMD12, SARS2, SATB1, SAXO1, SBNO2, SBSPON, SCN1A, SCN2A, SCN5A, SCRN1, SCUBE2, SDK1, SDK2, SEC11A, SECTM1, SEMA4D, SENP5, SEPTIN9, SERINC5, SERTAD4, SESTD1, SETD5, SF3A1, SH3PXD2A, SHB, SHBG, SHC1, SHOC2, SIK2, SIPA1L2, SIRT6, SIRT7, SLA2, SLC10A6, SLC12A2, SLC16A3, SLC16A6, SLC1A1, SLC20A2, SLC22A23, SLC25A27, SLC32A1, SLC37A1, SLC37A2, SLC38A12, SLC39A11, SLC39A8, SLC5A10, SLC7A6OS, SLCO5A1, SMAD3, SMAD7, SMPD1, SNTB1, SNTG1, SORBS1, SORCS3, SOX15, SP5, SPATA20, SPATS2, SPATS2L, SPC24, SPEN, SPIDR, SRSF1, SRSF10, SRSF11, SSH1, SSR4, ST3GAL6, ST6GALNAC4, STAB2, STARD13, STAT3, STAT6, STAU2, STEAP3, STEAP4, STK3, STK39, STN1, STOM, STPG1, STRN4, STX16, SUFU, SULF1, SULT2B1, SUPT3H, SUSD5, SYN2, SYT1, SYTL3, TACC2, TAFA4, TATDN1, TAX1BP1, TBC1D1, TBC1D16, TBC1D5, TBCD, TBL1XR1, TBX10, TCF7L2, TDRP, TEAD1, TESC, TESK2, TEX36, TGFB2, TGFBR2, TGFBR3, TGIF1, THADA, THAP11, THRA, TIMM17A, TJP1, TLK2, TM9SF2, TMCO6, TMEM11, TMEM143, TMEM190, TMEM43, TMEM51, TMEM8B, TMOD3, TMTC2, TMX2, TNFRSF13C, TNFRSF1B, TNIK, TNRC18, TOM1L2, TONSL, TOX2, TPGS1, TPRG1, TRAPPC3, TRAPPC3L, TRAPPC9, TRIB1, TRIM8, TRIO, TRMT2A, TRMT9B, TRNAU1AP, TSHR, TSHZ2, TSPAN5, TSSK6, TTN, TXNDC16, TYW1B, UBE2E2, UBE2H, UBE4B, UFC1, UPB1, UPP1, USH2A, USP1, USP17L2, USP37, USP47, USP53, UTP15, UTP20, UTRN, UTS2B, UVRAG, VAV2, VMP1, VPS13D, VPS28, VTI1A, WDR36, WDR38, WDR45B, WDR62, WDR74, WFIKKN2, WHR1, WNT16, XRCC5, XTBD1, XXYLT1, YAP1, YARS1, YWHAB, ZBED5, ZBTB20, ZBTB44, ZCCHC14, ZDHHC18, ZDHHC22, ZDHHC7, ZGRF1, ZHX2, ZHX3, ZKSCAN5, ZMPSTE24, ZMYM4, ZMYND10, ZNF212, ZNF236, ZNF365, ZNF385B, ZNF507, ZNF598, ZNF655, ZNF697, ZNF704, ZNF827, ZNF862, ZNRF1, ZNRF3, ZSCAN20

Column: supp_gkq363_Supplementary_Tables.xls-Table_S4-Unnamed_6
Caption: Supplementary Data
Genes (102): ABCA8, ALYREF, ANAPC11, ARHGDIA, ARL4D, ATP2A1, AZIN1, BMERB1, C4orf36, CACNA1G, CCDC106, CDC34, CEND1, CHUK, CMTM8, COASY, COL4A4, CRACR2B, CREB5, CXXC5, DAPK2, DMRTB1, DNAAF11, DNAJB1, DND1, EDEM1, EIF2AK1, EMP3, ENPP2, ERLIN1, EZR, FXR2, GATD1, GIPC1, GPATCH3, GPN2, GRHL3, GZMM, HARS1, HARS2, HBD, HBG1, HOXA4, HSD17B1, IER3, INO80B, INPP5F, INTS2, ITPRID2, KIAA0513, KRT37, KRT38, LARP4, LRRFIP1, MOGS, MYC, MYCBPAP, NAGLU, NBPF1, NXNL1, ODAD1, OLFML2A, PALD1, PDP1, PDS5A, PEDS1-UBE2V1, PIDD1, PLOD1, PNPLA2, POU5F1B, PTGER1, PTP4A2, RAP2A, RGS7, RPL37A, RPLP2, SELENOH, SFN, SH3PXD2A, SLC12A3, SLC16A3, SLC16A6, SLC25A22, SLC27A1, SLC28A3, SLC37A2, SREBF1, TALDO1, TAMM41, TMEM218, TPRG1, TRIB1, U2AF2, UBXN8, UTS2R, WBP1, WDR55, WNT16, ZBED8L, ZDHHC6, ZNF580, ZNF581

Column: supp_gkq363_Supplementary_Tables.xls-Table_S5-Unnamed_3
Caption: Supplementary Data
Genes (173): A1CF, ACSL5, ADAM19, ADAM9, ADAMTS12, ADCY8, ADTRP, AMOTL2, ANKRD30BL, ANO4, ASAP2, ATP9A, ATXN1, ATXN7L1, AXIN2, B9D1, BFSP2, BMERB1, BMPR1B, C12orf56, CACNA1A, CACNB1, CAMK2D, CCN4, CDKAL1, CEP112, CLNK, CMTM7, COLGALT2, COX10, CPE, CTBP2, CTHRC1, CYP39A1, DCAKD, DDR2, DDX10, DEK, DHRS3, DICER1, DIP2B, DLGAP1, DLX2, DNAI3, DNAJB1, DSG4, EGFR, EHBP1, EHF, ENAH, ENC1, ETV1, EVA1C, FAM107B, FAM151B, FAM180A, FBXO7, FERMT2, FHAD1, FLNB, FN1, FOXN3, FRAS1, FRMD6, FRMPD2, FSTL4, GALNT13, GALNT7, GAS7, GLG1, GMDS, GNG7, GPR55, GRIA4, GSG1L, GSR, GULP1, HABP4, HDAC4, IGF2BP3, IRAG1, IRS1, ITGA2, ITPRID1, KIAA1191, KIF1B, KLHL6, KRT39, KRTAP4-9, LAMA2, LDLRAD3, LIMA1, LONRF2, MACF1, MAGI1, MALL, MAN1A1, MATN2, MCCC2, MFHAS1, MKNK2, MMP20, MOSPD1, MPP7, MSANTD2, MSI2, MSRB3, MTHFD2L, MYC, MYO18B, MYO1E, NDST3, NSMCE2, NTSR1, NUAK2, ODAD1, OSBPL3, OXR1, PALD1, PALLD, PARN, PBX1, PCCA, PCDH7, PCDH9, PDE4B, PINX1, PKHD1, PPM1H, PPP3CA, PRKAA2, PRKACB, PRKCA, PTPN14, RAD51B, RNF43, RPS6KC1, SESTD1, SIK2, SLC10A6, SPATS2L, SPEN, SSH1, STEAP4, STN1, STOM, STPG1, SULF1, SYT1, TACC2, TBC1D16, TEAD1, TGFB2, TGIF1, THADA, TJP1, TMEM143, TNIK, TOM1L2, TRAPPC3L, TRAPPC9, TRIO, VMP1, VTI1A, WNT16, YAP1, ZBTB20, ZBTB44, ZNF236, ZNF385B, ZNF655, ZNF697, ZNRF1

Column: supp_gkq363_Supplementary_Tables.xls-Table_S6-Unnamed_1
Caption: Supplementary Data
Genes (29): AXIN2, BGLAP, CCND1, CDKN2A, DLK1, EDN1, EGFR, ENPP2, EPHB2, FGF4, FN1, FOSL1, GJA1, KLF5, L1CAM, LGR5, MET, MMP7, MYC, NEUROD1, NEUROG1, NRCAM, OVOL1, PITX2, PPARD, RUNX2, SNAI1, SP5, VCAN

Column: supp_gkq363_Supplementary_Tables.xls-Table_S7-Table_S7_Oligonucleotide_sequences_used_in_ChIP_and_RNA
Caption: Supplementary Data
Genes (21): AXIN2, CCN4, CTBP2, CYP39A1, DDR2, DNAJB1, EGFR, FBXO7, GAS7, GPR55, HABP4, HDAC4, MMP20, PCDH7, PDE4B, PINX1, RAD51B, RNF43, SIK2, WNT16, YAP1
